Gene lists read by software from the paper's tables and supplementary files (Rummagene). Names were converted to human gene symbols, whatever the organism studied; row order is not kept.

Genes (59): PLK2 FBXO22 ARHGEF3 TRIAP1 CDC50A UROD BTG3 EI24 MAMDC4 BBC3 SESN1 LY9 FDXR ZMAT3 CD70 RPS27L DRAM1 POLH TCF3 ASCC3 PPM1D GDF15 GNG7 TMT1A RASGRP2 SLC7A6 ANXA4 DDB2 CDKN1A ANKRA2 BAX IER5 PTP4A1 GLS2 GADD45A MDM2 LIG1 TNFSF4 PLK3 DCP1B AEN MGAT3 ACTA2 APOBEC3H TRIM22 XPC SLC4A11 ZNF337 TM7SF3 IL21R PCNA MYC ASTN2 PHPT1 CCNG1 C11orf24 NDUFAF6 TNFRSF10B VWCE
Column: v1.xml-Table_1-Symbol

Paper: PMC2478639
